Paper: PMC10988870
Gene lists read by software from the paper's tables and supplementary files (Rummagene). Names were converted to human gene symbols, whatever the organism studied; row order is not kept.

Column: 12711_2024_880_MOESM14_ESM.xlsx-Table_S14-Unnamed_4
Genes (854): ABAT, ABCB5, ABCB7, ABCC9, ABCD4, ABCE1, ABCG2, ABI1, ABI2, ABL2, ABRAXAS1, ABRAXAS2, ACSF3, ADAMTS1, ADAMTS2, ADARB1, ADARB2, ADCY1, ADCY10, ADCY8, ADGRG2, ADPRHL1, AFDN, AFF2, AFF4, AFG2A, AGFG1, AGMO, AGPAT3, AGTR2, AIFM1, AKAP8L, AKNAD1, ALAS2, ALDH6A1, ALG9, ALKBH3, ALMS1, ALPK3, ANGPTL5, ANK1, ANKAR, ANKLE1, ANKRD11, ANKRD16, ANKRD55, ANKS1A, ANTXR1, ANTXR2, ANXA10, AOAH, AOPEP, AP3B1, AP5S1, APPBP2, AREL1, ARF6, ARFIP1, ARHGAP15, ARHGAP17, ARHGAP24, ARHGAP28, ARHGAP6, ARHGEF38, ARID2, ARID4B, ARMC8, ARMCX4, ARMH3, ARNT, ASAP1, ASAP3, ASIP, ASXL1, ATG5, ATL2, ATP1B3, ATP5PO, ATP6V0A1, ATRX, ATXN2, AUTS2, B3GALNT2, B4GALT5, B4GALT7, BACH2, BAHCC1, BANK1, BBS12, BCAS3, BCL11B, BCL2, BDP1, BEND3, BEND7, BFSP1, BIN2, BLNK, BMPR1B, BMS1, BNC2, BPIFB2, BRWD1, BTBD9, BUB3, C1D, C2CD3, CA13, CA5A, CABLES1, CACNA2D1, CACNA2D3, CADM1, CADPS, CAMLG, CARD10, CASP7, CASR, CBLL1, CCDC110, CCDC141, CCDC146, CCDC163, CCDC172, CCDC47, CCDC85A, CCDC91, CCL25, CCSER1, CD247, CD28, CD47, CD86, CDC40, CDH23, CDK12, CDK5RAP2, CDKL5, CEBPG, CELF2, CENPC, CEP128, CEP162, CEP350, CEP76, CES5A, CFAP161, CFAP20DC, CFAP263, CFAP299, CFAP46, CFAP92, CFTR, CHD6, CHIC2, CHRDL1, CHST8, CLASP1, CLCNKA, CLDN17, CLDN18, CLDN34, CLEC3B, CLIC5, CMKLR2, CMSS1, CNOT2, CNST, CNTN4, CNTN5, COL27A1, COL4A5, COLEC10, COPB1, COQ10B, CORO2B, CPPED1, CPQ, CRACDL, CRYAA, CSMD1, CSNK2A2, CSPP1, CSRNP1, CTLA4, CTSK, CTTNBP2, CUBN, CWC22, CWC27, CXCL14, CYRIB, DAAM1, DBNDD1, DCAF16, DCLRE1A, DCTN4, DCUN1D4, DCUN1D5, DDC, DDOST, DDX21, DEF8, DENND2B, DENND5A, DEPDC1, DEPP1, DGAT2, DGKB, DHFR, DHRS7B, DHTKD1, DIAPH2, DIP2B, DISP1, DKK2, DLG1, DMD, DNAAF9, DNAH7, DNAJC13, DNTT, DOCK10, DOCK4, DOCK5, DPH6, DPYD, DSC1, DSG1, DSG4, DUXB, DYNC2H1, DYRK1B, DZIP1, DZIP3, E2F5, EDA2R, EEIG2, EGR2, EI24, EIF3H, EME1, ENPP3, ENTHD1, ENTPD5, EPHA7, EPHB1, ERAP1, ERBB4, ERBIN, ERICH1, ERICH3, ERMARD, ETV4, EVX1, EXD1, EXOC4, EYA1, FAM171B, FAM184B, FAM185A, FAT3, FBLN1, FBN3, FBXL13, FER1L6, FEZ1, FGF10, FGF18, FGF4, FGF5, FGFR2, FMNL2, FNIP2, FOXI2, FOXR2, FRMD5, FRMD7, FSD1L, FSTL5, FUT2, G6PD, GALM, GALNTL6, GAREM1, GART, GASK1A, GATM, GDA, GINS1, GKAP1, GLT8D2, GLYR1, GMDS, GNL3L, GPAT4, GPATCH2, GPC6, GPHN, GPR132, GPR135, GPR156, GPR173, GPR39, GPRC5B, GPX2, GRAP2, GRB10, GRB2, GRB7, GRID1, GRID2, GRIK2, GRM4, GTF2A1, GTF3C1, GTF3C3, GUK1, GXYLT1, GYS2, H6PD, HACD1, HAPLN1, HAUS2, HAUS7, HCN1, HDAC9, HDX, HECTD1, HHAT, HHATL, HIF1A, HIKESHI, HLCS, HMGN5, HNF4G, HOOK1, HORMAD1, HOXA11, HOXA2, HPGDS, HPSE2, HS6ST2, HSPA4, IDNK, IFNGR1, IGFN1, IGSF8, IKZF3, IL1RAPL1, ILDR1, INPP4A, INPP5D, INTS6L, ITGA8, ITPR2, ITSN1, IWS1, JADE2, JAK1, JMY, JPH3, KALRN, KANK1, KAT6A, KATNA1, KATNAL1, KATNIP, KCNA3, KCNAB1, KCNC2, KCNIP4, KCNJ6, KCNJ8, KCNQ1, KCTD3, KHDRBS2, KIDINS220, KIF25, KIF26A, KIF27, KIFAP3, KITLG, KL, KLF8, KLF9, KLHL4, KLHL5, KLHL6, KLRF1, KRIT1, KRT80, LAMC2, LANCL2, LARP4, LCORL, LDLRAD1, LIN52, LMF1, LMNTD1, LOXHD1, LPAR3, LPAR4, LRBA, LRIF1, LRIG1, LRIG2, LRP4, LRRC4C, LRRC58, LRRC66, LRRC7, LRRIQ3, LRRK2, LRTM3, LTBP1, MAGED1, MAGED2, MAGEH1, MALRD1, MAMLD1, MAP3K13, MAP3K15, MAP3K20, MAP3K21, MAP3K9, MAP7D2, MARCHF1, MARCHF11, MAT1A, MBOAT7, MBTPS1, MCTP1, MED12, MED13L, MEGF11, MEI4, MET, MFAP3L, MGAT4A, MIA3, MIDEAS, MINAR1, MINDY2, MINDY3, MITF, MMP11, MMP20, MOB3B, MON2, MRPL12, MRPL14, MRPS5, MSH3, MSRB3, MTA3, MTCL1, MTIF3, MTMR14, MTOR, MTSS1, MYH9, MYL1, MYLK, MYO7A, MYO9A, NAV2, NAV3, NBDY, NCAM1, NDC1, NEK10, NELL1, NEMP2, NEURL3, NFYC, NHEJ1, NHSL2, NIN, NIPBL, NKX2-2, NMNAT2, NMS, NNT, NOL4, NOL9, NOP10, NOVA1, NOX1, NPL, NRG3, NSG1, NSMCE2, NT5C2, NTN4, NTRK2, NUMB, NVL, NXN, OMA1, OSBPL11, OSR1, OTUD4, OXR1, P3H1, PADI2, PAGE4, PALLD, PAPOLG, PARD3B, PAX9, PCDH9, PCDHB1, PCDHB15, PCED1B, PDE10A, PDE1B, PDE1C, PDGFC, PDGFD, PDHA1, PDIA3, PDLIM3, PDSS1, PEAK1, PEX5L, PFKFB1, PGAP1, PGM3, PHACTR1, PHC2, PHF21A, PHKA1, PHLDB1, PIK3C2A, PIK3CA, PIKFYVE, PIM1, PITPNM3, PKD2L1, PKP4, PLAGL1, PLCB4, PLCG2, PLCL1, PLEKHA2, PLEKHG5, PLEKHM2, PLEKHS1, PLPP5, PMM2, PNLDC1, POLE2, POLR2A, POLR2M, POLR3B, POU2F1, POU4F1, POU6F1, PPME1, PPP1R1A, PPRC1, PRDM2, PRDM5, PRKCE, PRKG2, PROS1, PRPF18, PRPF3, PRR32, PRR5, PRTG, PSEN1, PSMD14, PTAR1, PTGER3, PTH1R, PTPN18, PTPN2, PTPRD, PTPRK, PTPRT, PWWP2A, PXK, QPRT, QSER1, RAB12, RAB6A, RABGAP1, RAD18, RAD54L2, RAI14, RALGAPA2, RALGPS1, RALY, RANBP3L, RAPGEF1, RAPGEF6, RASGEF1B, RBM19, RBM25, RBM38, RCCD1, RDH11, REEP3, RELCH, REV1, RHCG, RILPL2, RIMS1, RIMS3, RIN3, RMI1, RNF144A, RNF213, RNLS, ROBO1, RORA, RPS6KA2, RPS6KA3, RPS6KA5, RPS6KA6, RRAGB, RS1, RSPO3, RSU1, RTCB, RUBCNL, RUNX1, RUNX2, RXFP2, RYK, RYR3, SAMTOR, SCAPER, SCML2, SCN3A, SDCCAG8, SEC24A, SEL1L, SEMA3A, SEPTIN11, SEPTIN7, SESTD1, SETD3, SF3B1, SFXN5, SGCG, SH3RF1, SHCBP1, SHROOM3, SIK3, SIPA1L2, SKAP1, SKAP2, SKIL, SLC12A8, SLC13A1, SLC15A5, SLC16A2, SLC1A3, SLC22A31, SLC25A13, SLC25A21, SLC25A26, SLC26A3, SLC28A1, SLC28A2, SLC2A11, SLC2A12, SLC2A13, SLC35D4, SLC38A1, SLC39A11, SLC39A8, SLC40A1, SLC44A1, SLC5A8, SLC7A3, SLC9A7, SLC9D1, SLU7, SMC1B, SMC5, SMG6, SMIM3, SMYD3, SNAP23, SNAP91, SNX10, SNX12, SOCS7, SORCS1, SOX30, SOX5, SOX6, SPAG17, SPATA13, SPATA18, SPATS2L, SPECC1, SPIDR, SPIRE2, SPPL2A, SPRED2, SPRING1, SPSB1, SPTLC1, SQOR, SRGAP1, SSH3, ST3GAL6, ST6GALNAC2, ST6GALNAC3, ST8SIA6, STAB2, STARD8, STAT3, STAU2, STC1, STIM1, STIM2, STK3, STK32A, STMN2, STON2, STOX2, STRADB, STX18, SUCO, SVIL, SYNPO2, SYT1, SYT9, SZRD1, TAC1, TAS2R42, TBC1D2B, TBC1D5, TBCD, TBK1, TBPL1, TBXT, TC2N, TCAF2, TCF12, TCF7L1, TCF7L2, TCOF1, TECRL, TERF1, TET3, TEX11, TEX14, TEX2, TEX264, TF, TFCP2, TGM2, THADA, THBS2, THG1L, TIAL1, TICRR, TIPE3, TJP1, TLE4, TLR2, TMEFF1, TMEM108, TMEM132C, TMEM154, TMEM163, TMEM196, TMEM230, TMEM50B, TMEM67, TMEM68, TMPO, TMTC2, TNFRSF21, TNR, TNRC6A, TOB1, TP53, TPD52, TRAF5, TRANK1, TRERF1, TRPC7, TRPM6, TSC1, TSEN15, TSHR, TSKS, TSNAX, TTI1, TTLL12, TUB, TUBGCP2, TUBGCP5, TXLNA, TYRP1, UBL4A, UBN1, UBQLN1, UBR1, ULK1, UNC80, UPP2, USH2A, USP15, USP26, VCAN, VDR, VMA22, VPS45, VPS8, VRTN, VSIG10, VWA5B1, WASF1, WDFY3, WDR27, WEE1, WFDC8, WIPI2, WIZ, WNK1, WWC2, XRN1, XYLT1, YIPF6, YLPM1, ZC3H4, ZCCHC2, ZDBF2, ZDHHC3, ZEB1, ZFPM2, ZG16, ZIC1, ZNF182, ZNF214, ZNF280D, ZNF333, ZNF341, ZNF410, ZNF438, ZNF596, ZNF618, ZNF804A, ZNHIT6, ZRANB3

Column: 12711_2024_880_MOESM15_ESM.xlsx-Table_S15-Unnamed_4
Genes (875): ABCA1, ABCB11, ABCB5, ABCC1, ABCC6, ABCD4, ABCG1, ABCG2, ACOX3, ACOXL, ACP1, ACP3, ACSM3, ACSM4, ACTA2, ACTN3, ADAM12, ADAMTS1, ADAMTS19, ADCY1, ADGRB3, ADGRE1, ADGRE3, ADGRL3, ADH1C, AFAP1, AFF2, AFG1L, AFG2A, AGAP1, AGBL1, AJAP1, AKAP12, AKAP4, AKAP8L, ALAS2, ALDH1L2, ALG14, ALG9, ALPL, ANKLE1, ANKRD16, ANO6, AP5S1, ARFIP1, ARHGAP22, ARHGEF15, ARHGEF3, ARL4A, ARPP21, ASAP1, ASAP3, ASTN2, ASXL1, ATG5, ATP2A3, ATP5F1C, ATP6V0A1, ATRN, AUTS2, B3GALNT2, BAHCC1, BANK1, BBS2, BCAS3, BCAT1, BCKDHB, BCL11B, BEND3, BEND5, BEND7, BMAL2, BMP1, BMPR2, BMS1, BNC2, BPIFA3, BRCA1, BRIP1, BRME1, BSND, C1QL2, C2CD2, CA13, CABCOCO1, CACNA1B, CACNA1C, CACNA2D3, CADM1, CALML4, CAMKMT, CAMSAP1, CARS1, CAV3, CBLB, CBLL1, CCBE1, CCDC138, CCDC150, CCDC163, CCDC178, CCDC54, CCDC77, CCDC85A, CCDC91, CCNK, CD109, CD47, CDA, CDADC1, CDH17, CDH22, CDH8, CDK10, CDK14, CDK6, CDKAL1, CEBPG, CELSR2, CEP128, CEP164, CEP76, CFAP20DC, CFAP300, CHD6, CIMAP1D, CIT, CLASP2, CLDN17, CLDN8, CLEC4E, CLSTN3, CNOT2, CNTN1, CNTN4, CNTN5, CNTN6, CNTNAP2, COL22A1, COL24A1, COL6A3, COPB1, CPE, CPED1, CPN1, CPSF7, CRISP1, CRISP2, CRISP3, CRNN, CRYAA, CRYL1, CSF3R, CSRNP2, CSTF3, CTLA4, CTNNA3, CUL3, CXCL14, CYLC2, DAO, DAPK2, DCC, DCLK2, DCUN1D4, DDC, DDI1, DDOST, DENND1A, DENND1B, DENND2B, DENND5A, DEPP1, DGAT2, DGKB, DGKI, DGLUCY, DHODH, DIAPH2, DIS3L2, DISP1, DLG2, DLGAP4, DLGAP5, DMD, DMP1, DMXL2, DNAH7, DNAJC13, DNTT, DOCK10, DOCK5, DOCK7, DOK5, DOT1L, DPP6, DSC1, DSG1, DSG4, DST, DUSP29, DYNLRB2, DYSF, DZIP1, DZIP1L, E2F5, E2F7, EARS2, ECD, ECHDC1, EDA2R, EFNA5, EIF1AD, EIF3H, ELL2, ELOC, ELOVL1, ELOVL4, EN1, ENOX1, ENTHD1, ENTPD5, EPHA7, EPS8L2, ERBB4, ERG, ESPN, ESRRB, ESRRG, ETFDH, EVX1, EYA4, EZH1, F2RL1, FA2H, FAM110B, FAM110C, FAM114A2, FAM13A, FAM170A, FAM181B, FAM187B, FAS, FBLN1, FBXL17, FBXO42, FCAR, FCGR2B, FGF14, FGF2, FHIT, FHOD3, FKBP5, FKBP6, FLOT1, FLRT2, FNDC1, FOXA2, FOXN3, FREM1, FRMD4A, FSTL4, FSTL5, FUT4, GABPB1, GABRB3, GABRR1, GABRR2, GALC, GALNT13, GALNT15, GAN, GAREM1, GCAT, GDAP2, GET1, GFRA2, GIMAP4, GJB6, GKAP1, GLI3, GLRA2, GLYR1, GMDS, GNAQ, GNB4, GNS, GOLIM4, GON4L, GPAT3, GPC5, GPC6, GPR39, GRB10, GRIA4, GRID1, GRID2, GRIK3, GRIN2A, GRIP2, GRK3, GRK4, GRK5, GRM5, GRM7, GRM8, GSG1L, GSPT1, GSTM3, GTF2IRD1, GTF3C1, GTPBP3, H6PD, HAAO, HAUS3, HERC6, HGD, HHAT, HHATL, HINT1, HMCN2, HMGXB4, HNF4G, HPSE2, HS3ST3A1, HS3ST4, HS3ST5, HS6ST2, HSPA12A, HSPG2, HTT, IDNK, IFNGR1, IGF2BP1, IGSF11, IGSF21, IKZF2, IL20RB, IMPG1, INF2, IQCM, IQSEC1, ISM1, IST1, ITGA4, ITGAV, ITIH2, ITIH5, ITPR1, ITPR2, ITPRID1, JAG2, JAK1, JPH1, KATNIP, KBTBD4, KCNAB1, KCNH1, KCNH8, KCNJ6, KCNK2, KCNMA1, KCNMB2, KCNN1, KCNQ1, KCNQ5, KCNT1, KCTD3, KDM4B, KDM8, KIAA0319, KIAA1217, KIAA1328, KIF13B, KIF20B, KIF21A, KIF25, KIF26A, KIF27, KIF6, KIFBP, KIFC3, KIRREL3, KITLG, KLF12, KLF8, KLF9, KLHDC7A, KNOP1, KRT1, KRT35, KRT74, KYAT3, LAMB1, LAMP3, LARGE1, LARP4, LAYN, LCA5L, LCP1, LDB2, LEF1, LIN52, LMNB1, LMTK2, LPAR3, LPCAT2, LRIG2, LRIT1, LRMDA, LRP1B, LRRC2, LRRC4C, LRRC7, LRRN1, LSG1, LURAP1L, MACROD1, MAGED2, MAGEH1, MAP3K15, MAP3K20, MAP3K3, MAP4K1, MAPT, MARCHF10, MARK4, MASP1, MCM10, MCUB, MDGA2, ME1, MECR, MED12L, MEGF11, MEIS1, MESD, METAP1D, MGAT4A, MGAT4C, MLEC, MLKL, MLLT3, MMADHC, MORC2, MPHOSPH9, MRPL1, MRRF, MSRB3, MTA3, MTRES1, MTSS1, MUC19, MYBPC2, MYH10, MYH11, MYL4, MYO18A, MYOF, MYRF, NAALADL2, NADSYN1, NAPG, NARS1, NAV1, NAV2, NAV3, NCK1, NCKAP5, NDNF, NDUFA6, NEBL, NEK10, NEK7, NELL1, NEO1, NFKBIZ, NIN, NINL, NIT2, NLGN1, NLGN4X, NMS, NOD1, NOP58, NOPCHAP1, NPAS3, NPSR1, NRG3, NRG4, NRXN3, NSF, NSG1, NSMCE1, NSUN7, NUMBL, NUP210, NUP35, NUP58, NVL, NXPH1, NXPH2, NYAP2, ODAD2, OGDHL, OLFM4, OLIG2, OSGIN2, OTOGL, P4HA1, PAG1, PAGE4, PAH, PANK2, PAPSS1, PAPSS2, PAQR9, PARVB, PATJ, PAX1, PAX9, PBXIP1, PCDH15, PCDH9, PCSK5, PDCL3, PDE10A, PDE7B, PDGFD, PDHX, PDIA5, PDK1, PDZRN3, PDZRN4, PEAK1, PEX5L, PFKFB1, PGGHG, PGM3, PHKB, PHLDB2, PHLPP1, PIAS1, PIEZO2, PIK3C2A, PIK3CA, PIKFYVE, PIP5K1B, PITPNM3, PJA1, PKD2L1, PKHD1, PKNOX1, PKP4, PLA2G4A, PLAAT1, PLCB3, PLCG2, PLD1, PLEK, PLEKHA7, PLEKHH1, PLEKHH2, PLEKHS1, PLK5, PLXNA1, PLXNA2, PNLDC1, POC5, POP1, POT1, PPARGC1A, PPFIA2, PPIP5K2, PPM1E, PPM1K, PPP1R12A, PPP2R2B, PPRC1, PRDM1, PRDM2, PRDM5, PRDX2, PRKAA2, PRKCE, PRKCI, PRKG1, PRKN, PRPF18, PSTPIP1, PTAFR, PTGER3, PTPN2, PTPRD, PTPRE, PTPRG, PTPRN2, PTPRO, PTPRT, PXK, QPCT, RAB39A, RABL3, RAD18, RAD51B, RAD51C, RALA, RALGPS1, RALYL, RAMP3, RAP1GAP2, RAPGEF4, RASD2, RASGEF1B, RASGEF1C, RASGRF2, RASSF3, RBBP8, RBFOX1, RCBTB1, RDH11, RFTN1, RGCC, RHEB, RIMS2, RIN3, RIPOR2, RNF130, RNF144A, RNF152, RNF208, RNF216, RNF220, ROBO1, ROBO2, ROCK2, RORA, RPH3A, RPS6KA2, RPS6KA5, RPS6KB1, RPTOR, RRAGB, RSF1, RSPO3, RSU1, RTKN2, RTN1, RXRG, RYK, RYR2, SAAL1, SATB1, SATB2, SCAPER, SCARA5, SCD5, SCFD2, SCN10A, SCN1A, SDC3, SEC14L1, SEMA3A, SEMA3D, SEMA6D, SEPTIN11, SEPTIN8, SERPINE1, SESTD1, SETBP1, SETD3, SETD4, SFRP2, SFXN4, SH3BP4, SH3YL1, SHISA7, SHISA9, SIDT1, SIK3, SIN3A, SINHCAF, SIPA1L2, SIX2, SKAP1, SKIL, SLC13A1, SLC13A5, SLC14A2, SLC17A6, SLC18A2, SLC22A23, SLC22A8, SLC25A14, SLC25A46, SLC36A3, SLC38A1, SLC38A11, SLC39A14, SLC44A1, SLC4A4, SLC5A8, SLC6A14, SLC9A9, SLC9D1, SLX9, SMAD1, SMAD3, SMARCD2, SMC5, SMG6, SMIM12, SMIM3, SNAP91, SNX12, SNX29, SOWAHA, SPAG1, SPAG17, SPAG6, SPATA13, SPATA16, SPATS2L, SPP1, SPPL3, SPRING1, SPTLC1, SPTLC3, SQSTM1, SSPN, ST7, ST8SIA4, ST8SIA6, STAB2, STAMBPL1, STARD3NL, STARD8, STAT3, STAT4, STEAP4, STK17B, STX18, STX8, SUCLG1, SUPT3H, SVIL, SYNPO2, SYNPR, SYT4, TAFA1, TAFA5, TAOK3, TAPT1, TASOR2, TBC1D19, TBC1D4, TBC1D5, TBCD, TBK1, TBPL1, TBXT, TCF12, TCP11L2, TCTN3, TDRD3, TDRD5, TENM4, TESC, TESMIN, TEX11, TEX2, TEX26, TEX35, TFAP4, TFCP2, TFRC, TG, TGM7, THADA, THAP8, THSD1, THSD7A, THSD7B, TIPE3, TJP1, TLE4, TLR10, TLR2, TMC5, TMCC3, TMED3, TMEFF1, TMEM131L, TMEM132D, TMEM196, TMEM232, TMEM238L, TMEM26, TMEM39A, TMEM51, TMEM80, TMIGD3, TMTC3, TNR, TNRC6A, TOM1L1, TP53, TRA2A, TRAF7, TRAK1, TRANK1, TRIM37, TRIM58, TRIM68, TRIQK, TRPC3, TRPS1, TSHR, TSPAN18, TTC7B, TTC9, TYRO3, UBE3C, UBN1, UBQLN1, UBR3, UBXN11, UHRF1, USH2A, USP26, USP33, UTP23, UTP6, VANGL1, VAT1L, VDR, VGLL3, VPS13C, VPS36, WASHC3, WDFY4, WDR86, WFDC8, WIF1, WIZ, WNT3, WRAP53, WSB1, XPO1, XPOT, XRCC4, YIPF6, YTHDF3, ZBTB20, ZBTB7B, ZC3H4, ZCCHC2, ZFP62, ZFYVE26, ZFYVE28, ZKSCAN5, ZMYND12, ZNF114, ZNF182, ZNF276, ZNF324, ZNF341, ZNF385B, ZNF407, ZNF484, ZNF496, ZNF521, ZNF804A, ZNF821, ZNHIT2
